Paper: PMC9551273
Gene lists read by software from the paper's tables and supplementary files (Rummagene). Names were converted to human gene symbols, whatever the organism studied; row order is not kept.

Column: Table_4.xlsx-Sheet1-Cytokines
Caption: D . Next, we utilized MetaStat to analyze other distinct species across groups ( **Supplementary Table S4**)  Click here for additional data file
Genes (6): IL17A IL4 IL10 TNF IL2 IL6
